Gene lists read by software from the paper's tables and supplementary files (Rummagene). Names were converted to human gene symbols, whatever the organism studied; row order is not kept.

Genes (68): AFG2B AGR2 APOL2 ATP5MK CD38 CISD2 CMPK2 CP CRIP2 CTSS DDX60 DDX60L DTX3L EIF2AK2 FZD6 H3-7 HERC5 HLA-A IFI16 IFI35 IFIT1 IFIT2 IFIT3 INTS5 IRF7 IRF9 ISG15 ISG20 LGALS9 MRRF MX1 MYD88 NMI OAS1 OAS3 OASL OGFR PARP10 PARP14 PARP9 PLSCR1 PML PNPT1 PSMB9 RIGI RNF213 RPL38 RPRD1B RPS23 RPS29 RPS4Y1 RPS9 SAMD9 SAMHD1 SLC39A7 SP100 STAT1 TAP1 TDRD7 TJP2 TREX1 TRIM21 TRIM22 TRIM38 TRMT1L UBE2L6 WARS1 ZNFX1
Column: 41467_2019_13520_MOESM8_ESM.xlsx-2a-Proteins_and_pAHA-SILAC_ratios_highlighted_top_2_at_12-16_hpi

Genes (66): ABCD3 AGR2 AKR1B10 APOL2 BORCS5 CES1 CISD2 CMPK2 CP CRIP1 CRIP2 CYP2S1 DDX60 DDX60L DNHD1 DTX3L H3-7 HERC5 IFI16 IFI35 IFIT1 IFIT2 IFIT3 IRF7 IRF9 ISG15 ISG20 IWS1 LGALS9 MX1 MYD88 NUFIP2 OAS1 OAS3 OASL OGFR PARP10 PARP14 PARP9 PLA2G4A PML PNPT1 RAB27B RBM45 RIGI RPL18 RPL38 RPL6 RPS23 RPS29 RPS9 SAMD9 SAMHD1 SETDB1 SLC30A7 SLC39A7 SP100 TAP1 TDRD7 TJP2 TMEM259 TREX1 TRIM21 TRIM22 UBE2L6 ZNFX1
Column: 41467_2019_13520_MOESM8_ESM.xlsx-2b-Proteins_and_pAHA-SILAC_ratios_highlighted_top_2_at_12-16_hpi

Genes (28): ADAR HLA-A HLA-B IFI35 IFIT1 IFIT2 IFIT3 IRAK1 IRF2 IRF3 IRF5 IRF7 IRF9 ISG15 ISG20 JAK1 MX1 MX2 MYD88 OAS1 OAS2 OAS3 OASL SAMHD1 SP100 STAT1 TYK2 XAF1
Column: 41467_2019_13520_MOESM8_ESM.xlsx-2d-Proteins_related_to_type_I_interferon_signaling_pathway_2d_left

Genes (37): ANKRD17 BIRC2 C1QBP DDX60 DHX9 DTX3L EIF2AK4 HERC5 HTRA1 IFIT1 IFT54 IRF3 ITCH MAVS MICB NLRX1 NPLOC4 PARP9 PCBP2 PML PPM1B PQBP1 PUM1 PUM2 RIGI RIOK3 RNF216 SIN3A STAT1 TARBP2 TNFAIP3 TRAF3 TRAF3IP2 TRIM38 TSPAN6 ZC3H12A ZC3HAV1
Column: 41467_2019_13520_MOESM8_ESM.xlsx-2d-Proteins_related_to_regulation_of_defense_response_to_virus_2d_middle_left

Genes (113): AARS2 CDK5RAP1 CHCHD1 DAP3 DARS2 ELAC2 ERAL1 FASTKD4 FASTKD5 GADD45GIP1 GATC GFM1 GFM2 HARS2 HSD17B10 KGD4 LARS2 MRPL1 MRPL10 MRPL11 MRPL13 MRPL14 MRPL15 MRPL16 MRPL17 MRPL18 MRPL19 MRPL2 MRPL20 MRPL21 MRPL22 MRPL23 MRPL24 MRPL27 MRPL28 MRPL3 MRPL30 MRPL33 MRPL34 MRPL37 MRPL38 MRPL39 MRPL4 MRPL40 MRPL41 MRPL42 MRPL43 MRPL44 MRPL45 MRPL46 MRPL47 MRPL48 MRPL49 MRPL50 MRPL51 MRPL53 MRPL54 MRPL55 MRPL9 MRPS10 MRPS11 MRPS12 MRPS14 MRPS15 MRPS16 MRPS18A MRPS18B MRPS2 MRPS21 MRPS22 MRPS23 MRPS24 MRPS25 MRPS26 MRPS27 MRPS28 MRPS30 MRPS31 MRPS33 MRPS34 MRPS35 MRPS5 MRPS6 MRPS7 MRPS9 MRRF MTERF1 MTIF2 MTO1 NDUFA7 NOA1 OXA1L PNPT1 POLG2 POLRMT PRORP PTCD3 PUS1 QRSL1 SLC25A33 SUPV3L1 TARS2 TEFM TFAM TFB2M TRIT1 TRMT10C TRMT5 TRMT61B TRMU TRNT1 TSFM YARS2
Column: 41467_2019_13520_MOESM8_ESM.xlsx-2d-Proteins_related_to_regulation_of_mitochondrial_gene_expression_2d_middle_right

Genes (86): ACAA1 ACAA2 ACAT2 ACBD3 AKR1B1 AKR1C1 AKR1C2 AKR1C3 AKR1D1 APOB APOL2 APP ARV1 CAT CES1 CLN6 CNBP COMT CYB5R3 CYP1B1 CYP24A1 CYP51A1 DHCR7 EBP ERLIN2 FDFT1 FDPS FDX1 FDXR FGFR1 G6PD GGPS1 HDLBP HINT2 HMGCR HMGCS1 HNF1A HSD17B11 HSD17B12 HSD17B4 HSD17B8 IDI1 LBR LDLR LDLRAP1 LGMN LRP5 LSS MBTPS1 MED1 MSMO1 MVD MVK NPC1 NPC2 NR0B1 NR5A2 NSDHL OSBP OSBPL3 OSBPL9 PBX1 PCSK9 PIAS4 PMVK PON1 PRKAA1 PRKAA2 SCAP SCARB1 SCP2 SGPL1 SLC27A2 SNX17 SOAT1 SORL1 SREBF1 SREBF2 STARD3 STARD3NL STAT5B SULT2B1 TIPARP VLDLR WWOX YWHAH
Column: 41467_2019_13520_MOESM8_ESM.xlsx-2d-Proteins_related_to_steroid_metabolic_process_2d_right

Paper: PMC6892822
